Paper: PMC6068353
Source: Rummagene, which extracts columns of genes from supplementary tables. Genes are given as human symbols even where the study used another organism, and not in the table's order.

Column: MOL2-12-1286-s001.xlsx-ANOVA_significant_genes-Unnamed_0
Caption: to, for example, cell cycle regulation, metabolic and catabolic processes, and RNA processing (Table **S1**)  Table S1. Differentially regulated genes and gene ontology terms in clusters 1–3  Click here for additional data file
Genes (734): ABCB7, ABRAXAS2, ACAP2, ACP1, ACTL6A, ACTR10, ACTR3, ADSS2, AGK, AGL, AGPAT5, AGPS, AK2, AKIRIN2, ALG8, AMD1, ANKIB1, ANKRD17, ANKRD28, AP1G1, AP3B1, APPBP2, AQR, ARF4, ARHGEF12, ARIH1, ARL2BP, ARMC1, ARMC8, ARPC3, ASCC3, ATAD1, ATE1, ATF6, ATG3, ATG5, ATP13A3, ATP2A2, ATP2C1, ATP5F1C, ATP5MJ, ATP6V0E1, ATP6V1A, ATP6V1C1, ATXN3, AVL9, AZI2, AZIN1, BCLAF1, BIRC6, BLOC1S6, BMPR1A, BNIP2, BPNT1, BRD7, BRIX1, BROX, BRWD3, C11orf58, C14orf119, C1D, C1QL1, C3orf38, C5orf22, CAPN7, CAPRIN1, CAPZA2, CCDC25, CCDC6, CCDC85B, CCDC91, CCNC, CCNK, CCT3, CCT4, CCT6A, CD164, CDC123, CDC27, CDC42BPG, CDC42EP2, CDC42SE2, CDC73, CDS2, CEBPZ, CEP57, CFAP20, CGGBP1, CHAD, CHD1, CHD8, CHP1, CHP2, CISD1, CKAP2, CKAP5, CKS1B, CLASP2, CLCC1, CLDN3, CLEC11A, CLIP3, CLNS1A, CLTC, CMC2, CMPK1, CMTM6, CNBP, CNIH1, CNIH2, CNOT1, CNOT10, CNOT2, CNOT6, COG2, COMMD1, COP1, COPB1, COPS2, COPS3, COPZ1, COX7A2, COX7B, COXFA4, CPNE3, CPSF2, CPSF3, CSDE1, CSE1L, CSF3, CSNK1A1, CSNK1G3, CTDSPL2, CTR9, CUL1, CUL2, CUL4A, CUL5, CWC15, CYS1, DAD1, DCAF1, DCAF10, DCN, DCTN4, DCUN1D1, DDX1, DDX18, DDX21, DDX6, DENND4A, DENND6A, DERL1, DHX36, DHX9, DLD, DMXL1, DNAJA1, DNAJA2, DNAJC13, DNAJC19, DNAJC3, DNM1L, DNTTIP2, DOCK7, DOP1A, DPM1, DPP8, DPY19L4, DYM, DYNLT1, DYRK2, EDEM3, EFNA2, EFR3A, EI24, EIF1AX, EIF1B, EIF2S1, EIF3H, EIF3M, EIF5B, ELOC, EMC2, EMC7, ENSA, EPRS1, ERBIN, ERGIC2, ERH, ERLEC1, ERP44, ESCO1, ESF1, ETNK1, EVA1B, EVI2B, EXOC2, EXOC5, FAF1, FAF2, FAM151A, FAM91A1, FBXO11, FBXO28, FBXO7, FBXW7, FCF1, FIP1L1, FOXA2, FOXE3, FXYD7, FYTTD1, FZD8, G3BP2, GAPVD1, GDAP2, GDI2, GGT5, GLO1, GMPS, GOLGA4, GOLGA5, GOLGA7, GPBP1, GPN1, GPR150, GPR180, GRSF1, GSC2, GSK3B, GSPT1, GTF2B, GTF2E2, GTF2H3, HACD2, HADHB, HAUS2, HBS1L, HEATR1, HECTD1, HELZ, HERC4, HIBADH, HIPK1, HMX3, HNRNPK, HNRNPR, HPRT1, HRK, HSD17B12, IARS1, IARS2, ICE2, IDE, IDH3A, IER3IP1, ILF2, INTS14, IPO7, IPO8, IREB2, ITFG1, ITGB3BP, ITM2B, JKAMP, KANSL1L, KARS1, KAT6A, KBTBD2, KCMF1, KCTD3, KIF5B, KLHDC10, KLHL8, KPNA1, KPNA6, KPNB1, KRAS, KRIT1, KRTAP10-3, LAMP2, LAMTOR3, LANCL1, LARP4, LARP4B, LARS1, LINGO3, LNPEP, LNPK, LPGAT1, LRPPRC, LRRC26, LSM1, LSM12, LSM14A, LSM8, LTA4H, LTAP1, LTV1, LYPD2, LZIC, MAGT1, MAK16, MAP3K2, MAP3K7, MAP4K5, MAPK1, MAPK14, MAPK6, MARCHF6, MARCHF7, MAT2B, MBTPS2, MCMBP, MDH1, MDH2, ME2, MED1, MED14, MED4, MED6, MFSD1, MGAT3, MGP, MICU2, MIER1, MINDY3, MINPP1, MITD1, MMADHC, MNAT1, MOB1A, MOB1B, MR1, MRPL1, MRPL21, MRPL3, MRPL30, MRPL39, MRPL47, MRPS10, MRPS35, MTIF2, MTREX, MYL12B, NAA15, NAA35, NAA50, NAE1, NAP1L1, NARS1, NCOA1, NCOA4, NDC1, NDRG3, NDUFA5, NDUFAB1, NDUFB4, NDUFB5, NDUFV2, NECAP1, NEDD1, NEK7, NEMF, NF1, NIPBL, NIPSNAP2, NKX2-4, NME3, NOL10, NOL11, NOL9, NPPC, NRBP1, NRDC, NSL1, NSMAF, NSMCE2, NUCKS1, NUDT21, NUP107, NUP133, NUP153, NUP155, NUP37, NUP43, NUP58, NUP98, NUSAP1, OCRL, OPA1, ORC5, OSBPL8, OSBPL9, OSTC, PA2G4, PAFAH1B1, PAFAH1B2, PAIP1, PAK2, PALS1, PAN3, PAPOLA, PARN, PATL1, PBRM1, PCLAF, PCMT1, PCNA, PCNP, PCSK1N, PDCD10, PDCD6IP, PDIA6, PDS5A, PDS5B, PEDS1-UBE2V1, PGGT1B, PHF6, PHKB, PICALM, PIGN, PIK3C2A, PIP4K2C, PITPNB, PJA2, PLRG1, PNPT1, POLR2B, POMP, PPA1, PPIG, PPM1B, PPP1CC, PPP3CB, PPP3R1, PPP4R3B, PPP6C, PPP6R3, PPT1, PRKAG1, PROSER1, PRP4K, PRPF40A, PRPS1, PSEN1, PSMA1, PSMA3, PSMA4, PSMA5, PSMB1, PSMB2, PSMB7, PSMC2, PSMC6, PSMD1, PSMD10, PSMD11, PSMD14, PSME3, PSME4, PTBP3, PTGES3, PTPN11, PTPN12, PTS, PUM2, QSER1, R3HDM1, RAB18, RAB1A, RAB21, RAB2A, RAB3GAP1, RAB5A, RAB7A, RAB8A, RABEP1, RAC1, RAD21, RAD51AP1, RAMP1, RANBP2, RAP1B, RAPGEF2, RARS1, RB1, RB1CC1, RBP5, RC3H2, RCOR3, RFC1, RFX7, RHOT1, RICTOR, RIF1, RIMOC1, RIOK1, RIPK1, RMDN1, RMND5A, RMP64, RNF115, RNF141, RO60, ROCK1, ROCK2, RPF1, RPL7L1, RPP30, RPRD1A, RRM1, RRN3, RSF1, RSU1, RTCA, RTRAF, RWDD4, SACM1L, SAXO5, SBNO1, SCAF11, SCARF2, SCLT1, SCYL2, SDAD1, SDHAF2, SEC11C, SEC23A, SEC23B, SEC23IP, SEC61G, SEC62, SEC63, SEL1L, SELENOF, SELENOI, SENP2, SENP6, SEPTIN7, SERINC1, SETD2, SETD3, SETX, SF3A3, SF3B1, SF3B6, SHOC2, SIGIRR, SINHCAF, SKA2, SKP1, SLAIN2, SLC16A8, SLC30A6, SLC30A7, SLC30A9, SLC33A1, SLC35A5, SLC35B1, SLC35F5, SLC37A3, SLC39A9, SLC4A1AP, SLC71A1, SLIRP, SLMAP, SMAD2, SMAP2, SMARCA5, SMC2, SMC3, SMG7, SMIM19, SMNDC1, SMU1, SNAP23, SNRPB2, SNRPD1, SNRPE, SNRPF, SNRPG, SNW1, SNX13, SNX3, SNX4, SNX6, SNX7, SOS1, SP5, SPCS2, SRP54, SRSF1, SRSF10, SS18, SSBP1, SSR1, STARD7, STRAP, STT3A, STT3B, STXBP3, STYX, SUB1, SUMO1, SUPT16H, SURF6, SUZ12, TAB2, TAF2, TAOK1, TASOR, TATDN1, TAX1BP1, TBC1D23, TBCE, TBK1, TBL1XR1, TCAIM, TCEA1, TCTN3, TENT2, TEX10, TFAM, TFDP1, TFG, THAP12, THOC7, THUMPD1, TIMM23, TIMMDC1, TIPRL, TM9SF2, TMED5, TMEM135, TMEM184C, TMEM209, TMEM230, TMEM245, TMEM9B, TMTC3, TMX1, TNFSF9, TNKS2, TOMM22, TPP2, TRAM1, TRAPPC11, TRAPPC6A, TRAPPC8, TRIM37, TRIM9, TRIP12, TSN, TWF1, TWIST2, TXNDC12, UBA2, UBA6, UBE2A, UBE2D1, UBE2D2, UBE2D3, UBE2G1, UBE2K, UBE2R2, UBE2W, UBE3A, UBE3C, UBLCP1, UBR2, UBR3, UBR5, UBXN7, UCHL3, UCHL5, UEVLD, UGGT1, UGP2, USF3, USP10, USP14, USP16, USP32, USP33, USP34, USP47, USP48, USP9X, UTF1, UTP11, UTP4, VAMP7, VBP1, VDAC3, VIRMA, VPS13D, VPS26A, VPS41, VPS45, VRK1, VTA1, VWC2, WAPL, WASHC3, WASHC4, WASHC5, WBP11, WDR12, WDR26, WDR36, WDR43, WDR82, WNT6, WTAP, XRCC5, XRN2, YARS1, YME1L1, YWHAB, YWHAZ, ZC3H11A, ZC3HAV1, ZFAND1, ZFR, ZFX, ZMPSTE24, ZMYM2, ZNF451, ZNF770, ZRANB1, ZW10, ZZZ3
